Source: Rummagene, which extracts columns of genes from supplementary tables. Genes are given as human symbols even where the study used another organism, and not in the table's order.

Genes (97): ADAM12, AIF1, AIM2, APOC1, APOC2, ARL4C, BCL2A1, C3AR1, CASP6, CCL5, CCR1, CD37, CD3D, CDH11, CDKN1A, CEMIP, CHI3L1, CILP, CNN1, COL11A1, COL1A2, COL3A1, COL5A2, COL6A3, COMP, CORO1A, CTSK, CYBB, CYP1B1, DIO2, DOCK2, DOK5, DPYD, DPYSL3, ECM1, EPB41L2, EPHB2, EVI2B, FAP, FCER1G, FGFR1, FKBP10, FMOD, FYB1, FZD1, GBP1, GLI3, GREM1, GZMK, HEXA, HLA-DQA1, HOMER3, IL10RA, IL16, IL1RAP, IRF8, ITGA7, ITGAL, ITGAM, ITM2A, LCP1, LILRA2, LILRB3, LOXL1, LOXL2, LRRC15, MFAP2, MMP9, MNDA, MTR, MXRA5, MYL9, NCKAP1L, NKG7, OLFML2B, PDE4DIP, PLEK, POSTN, PTPRC, SELL, SEMA3A, SLC1A3, SLC7A7, SNCG, SNX1, SULF1, TARP, TBXAS1, TFAP2A, THBS1, THY1, TRIM22, TSPAN5, VCAM1, VCAN, VDR, ZEB2
Column: pone.0161007.s006.docx-0-Gene
Caption: based on their presence in at least two of the three datasets mentioned above (**S5 Table**)  THBS2 co-expressed genes with the cut-off for selection defined as an appearance in two datasets.(DOCX)  Click here for additional data file

Paper: PMC4981437
